Paper: PMC7202779
Gene lists read by software from the paper's tables and supplementary files (Rummagene). Names were converted to human gene symbols, whatever the organism studied; row order is not kept.

Column: bmjdrc-2019-001152.nxml--Protein_name
Caption: diabetes group and three downregulated proteins (CXCL7, LBP, and VTDB) in the non-diabetes group (**table 2**)  Analysis of covariance among proteins, age, sex, BMI, LDL-C and hsCRPFold changeS/NAPOC2C4ACXCL7DOCK2LBPVTDBLAMB1
Genes (6): APOC2, C4A, DOCK2, LAMB1, LBP, PPBP
